Paper: PMC7655865
Gene lists read by software from the paper's tables and supplementary files (Rummagene). Names were converted to human gene symbols, whatever the organism studied; row order is not kept.

Column: 41598_2020_75841_MOESM4_ESM.docx-0-Gene
Caption: Primers were designed using the Primer3 online software**4**  Supplementary Table 4
Genes (6): ABCA4 MERTK RPE65 SPATA7 TULP1 USH2A

Column: 41598_2020_Article_75841.nxml--Gene
Caption: F010 (Fig. 1) we identified a novel homozygous missense variant in the RPE65 gene (NM_0003**2**)  Prediction of pathogenicity for all novel variantsIranome (N = 800)ABCA4RPE65c.104 C>TSPATA7MERTKUSH2A
Genes (5): ABCA4 MERTK RPE65 SPATA7 USH2A

Column: 41598_2020_75841_MOESM1_ESM.xlsx-Sheet1-Unnamed_41
Caption: Following WES analysis in the probands from the **1**  Supplementary Table 1
Genes (7): ABCC6 ALMS1 DHDDS GPR179 POMGNT1 RP1L1 SAMD11

Column: 41598_2020_75841_MOESM1_ESM.xlsx-Sheet1-Unnamed_53
Caption: Following WES analysis in the probands from the **1**  Supplementary Table 1
Genes (15): ABCC6 BBS4 CERKL CLN3 DHX38 GNAT1 GRM6 IDH3B IFT38 OAT PDE6B RGS9BP SDCCAG8 TULP1 ZNF423

Column: 41598_2020_75841_MOESM1_ESM.xlsx-Sheet1-Unnamed_59
Caption: Following WES analysis in the probands from the **1**  Supplementary Table 1
Genes (6): ABCA4 ACBD5 AHI1 IFT38 MERTK RHO
